Source: Rummagene, which extracts columns of genes from supplementary tables. Genes are given as human symbols even where the study used another organism, and not in the table's order.

Genes (203): S100A8, SMARCB1, IRS2, TRIM13, DHX9, TRIM36, TBK1, IRF9, RBM5, ERN1, CFLAR, AGER, PRMT5, IL36R, IFNA4, USP22, TERT, TAP1, ARF6, ZBED2, HLA-B, BLM, TRIM9, IKZF3, MYC, CREBBP, MSR1, TRIM8, IFNA16, MAPKAP1, MYD88, HMOX1, TRIM32, MAP2K4, JAK1, KLF8, NMRAL1, IL33, ADORA2A, SETD7, EIF2AK2, CLDN7, IL37, RACK1, IRF7, CDH1, CXCR4, TRIM37, IFNA14, IRF8, TIFA, RNASE1, SUMO1, G6PD, TRIM25, NLRP11, RIGI, SFTPA1, NGLY1, TAB1, USP18, TREM1, TLR4, IFNL4, IL1RAP, GPX8, TNF, ATXN3, BCOR, TREX1, TLR3, SOCS1, NCOA3, IRGM, NLRC5, IFIH1, GSTO1, NAMPT, IL10, CEBPA, IRF3, MAP2K6, HDAC3, TICAM1, PRKCD, IL36G, KDM4A, GAB3, RNASE2, CUX1, DUSP1, SGPL1, DNMT3B, FANCC, SPINDOC, IFNA17, IFNA5, LAIR1, FBXO44, VDR, IFI16, SQSTM1, STAT3, TGM2, STING1, CNOT7, IRF5, CGAS, IL32, AREG, PRKCA, PAF1, HERC5, MID2, RARA, MAPK1, CD14, UBE2I, RARB, SAMHD1, IFNA8, TRIM58, IL27, TRIM38, IL33R, NLRX1, HSPA5, ZNF395, SUMO3, IRF1, IRAK1, IFNB1, ISG15, IFNA6, POLDIP3, UNC93B1, IDH1, YOD1, P2RX7, LBP, MAP2K7, ZBED6, PGR, MAP3K7, HMGB1, S100A9, MAP2K3, PDLIM2, ZC3HAV1, IFNA2, TRAF3, FCGR2B, IFNAR2, TRIM28, SPI1, LILRB4, IKBKG, PDE4B, COPA, RNF216, ADIPOQ, BTK, IFNL1, IFNA10, IFNA7, HSPG2, RC3H1, IKZF1, TLR9, TLR7, FSCN1, SATB1, IFNG, IFNLR1, IKBKE, ANG, GAPDH, IL3, IL36A, HDAC11, SOCS3, FAS, VEGFA, STAT1, TRAF2, MAVS, KPNA2, IL1RN, CD40LG, PLAAT4, SYK, STAT2, IL36B, IFNA21, MED6, KIF1B, SATB2, TRIM66, HDAC4, PRL, NACC1, GATA2, TRAF3IP2
Column: mbio.00892-22-s0003.xlsx-IPA_Upsteam_regulators-Column1

Paper: PMC9239148
